Paper: PMC9851309
Source: Rummagene, which extracts columns of genes from supplementary tables. Genes are given as human symbols even where the study used another organism, and not in the table's order.

Column: bbac582.nxml--Unnamed_0; bbac582.nxml--Unnamed_1
Caption: genes known to be induced by TP53, by BAP treatment, or labelled as pro-apoptotic (**Table 2**)  List of genes that are induced by BAP, involved in apoptosis, or induced by TP53. The data refer to the differential expression analysis carried out in the Nthy-ori 3-1 samples prepared either with Combo-Seq or poly(A) library kit. If the gene results upregulated, it is reported in red, if downregulated, in blue. The name of the library is reported, as well as the Ensembl gene ID and a brief description of the protein coded by the geneENSG00000002330ENSG00000030110ENSG00000087088ENSG00000105327ENSG00000153094ENSG00000015475ENSG00000100290ENSG00000104081ENSG00000176171ENSG00000176720ENSG00000124762ENSG00000140465ENSG00000138061ENSG00000134574ENSG00000026103ENSG00000116717ENSG00000135679ENSG00000048392
Genes (17): BAD, BAK1, BAX, BBC3, BCL2L11, BID, BIK, BMF, BNIP3, BOK, CDKN1A, CYP1A1, CYP1B1, DDB2, FAS, GADD45A, MDM2

Column: bbac582.nxml--Unnamed_2
Genes (18): BAD, BAK1, BAX, BBC3, BCL2L11, BID, BIK, BMF, BNIP3, BOK, CDKN1A, CYP1A1, CYP1B1, DDB2, FAS, GADD45A, MDM2, RRM2B
